Gene lists read by software from the paper's tables and supplementary files (Rummagene). Names were converted to human gene symbols, whatever the organism studied; row order is not kept.

Genes (116): ABCB1, ABL1, ACHE, ADAM17, ADCY2, ADORA2A, AGTR1, AHR, ALB, ALDH2, ALOX12, ALOX15, APEX1, AR, BCHE, CAMK2A, CAMK2G, CAPN1, CASP1, CASP2, CASP3, CASP6, CASP8, CASP9, CCR3, CCR5, CDK1, CDK5, CDK5R1, CFTR, CHRNA3, CHRNA7, CNR2, COMT, CRHR1, CTNNB1, CTSB, CTSD, CTSG, CXCL8, CXCR2, CYP17A1, CYP19A1, CYP2D6, DRD1, DRD4, EIF2AK2, ERBB2, ERBB4, ESR1, ESR2, FAAH, FDPS, GAPDH, GBA1, GHRL, GRIA1, GRIA3, GRIN1, GRK2, GSK3B, HSD11B1, HTT, ICAM1, IDE, IGF1R, INSR, KIF11, LCK, MAOA, MAP2K1, MAP2K2, MAPT, MIF, MMP12, MMP2, MMP9, MPO, MTOR, NGFR, NOS1, NQO1, NQO2, NR1H2, NTRK1, NTRK2, NTRK3, PARP1, PDE4B, PIN1, PLA2G2A, PLAT, PLAU, PLG, PNP, PPARG, PREP, PRKACA, PTGS1, PTGS2, PTK2B, RAF1, REN, RPS6KB1, S100B, SIGMAR1, SIRT1, SLC11A2, SLC1A2, SLC6A4, SNCA, TLR9, TNF, TNFRSF1A, TTR, WEE1
Column: 41598_2018_21468_MOESM4_ESM.xlsx-116_common_targets_for_five_her-Table_S4_The_detailed_information_of_116_common_targets_for_five_herbs_of_BSYZ
Caption: regulating these proteins. The detailed information of common targets is provided in Supplementary Table **S4**  Supplementary Table S4

Paper: PMC5814461
